Source: Rummagene, which extracts columns of genes from supplementary tables. Genes are given as human symbols even where the study used another organism, and not in the table's order.

Genes (112): SLC22A11, HCN1, PFKFB2, GRIN1, RYR2, SLC27A5, ST6GALNAC3, DGKI, MICAL3, SLC44A5, MTHFD1L, ABCB6, SCN5A, SLC37A2, TRPM7, SLC26A7, CHRNA1, PDE6C, KCND3, ADCY4, UQCRC1, AGPAT3, CLCNKA, MT-CO2, ACSS1, GSR, SLC23A2, RPE65, KCNH4, CATSPER1, MGAM, SLC41A3, SLC6A20, SLC6A3, LIPN, CACNA1H, KCND2, FBP1, ABCG1, KCNQ4, MICAL2, GRXCR1, GABRG2, UGT3A2, PIK3CA, SCN8A, CACNA1A, CPOX, GAD2, UGT1A5, ADSS1, SLC7A13, TRPM5, B4GALT2, SULT1A1, HKDC1, AK5, SLCO6A1, ADCY5, ATP2A1, KCNT2, P2RX4, ENPP4, GCNT4, CHRNB4, PRODH, SLC13A3, ADCY8, ST6GALNAC5, TRPV5, SLC2A10, DHRS4, EXT1, RYR3, ACOXL, SCN3B, NOS1, SLCO1B1, ALG10B, ATP1A4, CUBN, TALDO1, PDE2A, SLC34A2, ATP13A3, MAN1A1, CHRNE, ACSS3, SLC27A6, LGSN, SLC8A1, ITPR1, UMPS, KCNK18, KCNK13, CHRNB2, PTEN, TRPM4, ETNPPL, SLCO4C1, GRID1, CHRNA3, CHST8, SLC17A4, PLD5, MT-CO1, GALNT9, ABCC10, ABCE1, ABCA4, SI, ABCA13
Column: thnov12p6160s2.xlsx-Table_S5-Unnamed_1
Caption: Supplementary tables  Click here for additional data file

Genes (419): NADSYN1, PYCR3, MSRA, PHYH, GABRG1, GLT8D1, ENTPD4, MCCC1, ABHD5, ST8SIA5, SLC34A2, PLCH1, GABRA3, ATP6AP1, DGKG, NUDT18, ATP11B, SLC6A3, HMGCR, ATP5MG, GPD1L, HMBS, GUCY2F, NAT2, OXSM, EXT1, LPCAT1, GABRA4, LIAS, CACNA2D3, HS3ST1, ALDH3B1, TKT, SI, GCNT4, SLC51A, NCEH1, KCNE5, BST1, LYZL4, SLC41A3, DLAT, ACAD8, CACNA2D2, EHHADH, SLCO4C1, ST3GAL1, B3GALNT1, SLC6A11, SLC37A4, KCNMB2, SLC25A6, LIPH, HYAL2, PDE8B, SLC6A18, GMPS, SCN11A, MBOAT4, ALG3, PTGR3, SLC25A21, COX7C, CYP8B1, SLC1A3, AMY2A, ALDH3B2, SDHD, GSTP1, ENPP2, CACNA2D4, GYG1, SLC10A5, GABRQ, PIGX, GADL1, SLC22A13, PDE4D, IDS, BCO2, SLC6A20, NT5DC2, SLC6A12, DHTKD1, MGLL, SLC4A7, NAT1, SLC37A2, HTR3E, PIGZ, MAN2B2, AGPAT5, HAS2, KCNH8, PPIP5K2, SCN3B, PLCD1, BHMT2, ALDH7A1, ARSB, B4GALT7, CMBL, ST8SIA3, SLC30A8, GFPT2, HK3, FDFT1, MGAT4B, SLC25A14, AMY1A, GLB1L3, CNGB3, IMPDH2, STARD6, GLB1, UGT2B28, SLC35A5, ATP2C1, CNDP1, SLC9A3, PI4K2B, BCHE, FHIT, PFKFB4, ACAD11, INPPL1, ABCF3, RENBP, SDHA, NDUFS6, RRM2B, LDHB, CYP3A5, HYAL1, CLIC2, IP6K1, SLC2A9, TRPC6, HTR3D, MFSD1, CYP3A4, ST3GAL4, SLC12A8, PIK3R1, UMPS, ASPNAT, SLC26A7, GFUS, SOD3, ASMTL, TKTL1, AMY1C, G6PD, SUCLG2, PDE12, CYP4V2, SLC18A1, ASAH1, NME6, IDUA, KCNJ1, NIT2, TCIRG1, PIK3CA, KCNK9, KCNQ3, ARSK, DHRSX, HTR3C, ABCC9, PAM, ANKH, SLC10A3, ATP6V1B2, CHRNA2, DHFR, CHST13, NSDHL, ELOVL7, DECR1, ST6GAL1, DGAT1, NDUFV1, ATP8B1, CPOX, DPYS, SLC6A19, GRIK4, SCN5A, ACSL4, PLCXD2, SCN4B, SLC7A14, DMGDH, CHSY3, FOXRED1, ATP13A5, SLC25A32, GABRE, SLC30A9, ALAS1, ABHD6, ABCC5, HYAL3, MAN2A1, ATP2B3, SLC14A1, BTD, SLC2A2, ENTPD3, GABRR3, PDE2A, ATP5F1A, PIGN, CACNA1D, HEXB, ATP6V1C1, QDPR, SLC6A1, ACAA1, PLCXD3, SFXN1, ACY3, TREH, DPAGT1, NNMT, CDO1, EXTL3, ME2, KCNA6, MFSD8, GABRA6, SLC6A13, NAA50, PANK3, SV2C, SLC12A7, MGAT1, DGKQ, NUDT12, ST8SIA4, SLCO6A1, CP, NUDT8, SLC49A3, ADSS1, LTC4S, CNDP2, ATP1B4, PGM2, GNPDA2, NAALADL2, UGDH, SLC39A14, SLC45A4, AADAC, CHKA, SLC38A3, NDUFAF2, ACOT12, KCNN2, ABHD14A, AADACL2, OXCT1, ADCY8, ACAT1, CACNA1C, ALDH1L1, GLRX, FOLR1, SLC7A2, ALG9, FOLR3, ABCD1, AMY1B, B3GAT1, CYP3A43, EPHX2, DHCR7, SLC25A26, UQCRC1, KCNAB1, KCNS2, LNPEP, KCTD6, ATP13A3, PDHB, SC5D, SLC75A1, CKMT2, MME, ASMT, CYC1, KLB, ABHD14B, GBA3, MTAP, BDH1, NDUFB5, ATP6V1A, ITPR1, CYB5A, PTDSS1, IDH3G, CNGA2, SLC39A4, GABRA1, SLC25A43, FOLR2, GLB1L2, PIK3R4, NDUFB9, GALNT15, COX6C, PDE6B, KCTD9, CHRNA9, XYLB, PCYT1A, ITPR2, CYP11B2, ETNK1, BHMT, CLCN2, SLC30A5, KCNV1, GBE1, UROC1, PLD1, SLC33A1, KCNMB3, TXNRD3, MCCC2, KCNJ5, SLC25A5, HTR3A, GPT, ADCY5, GPX8, ABHD10, NUDT16, TPCN2, GPX1, ADCY2, SLC26A6, GUCY1A2, ATP6V0E1, AMT, CSGALNACT1, GLYCTK, ACAD9, DPYSL2, SCN10A, CYP2D6, SLC49A4, CYP2A6, PLPP1, SLC22A14, FECH, NAPRT, SCN2B, GXYLT2, SLC25A37, SLC9C1, KCNA5, DIO3, BCAT1, SRD5A1, ATP13A4, KDSR, ACOX3, MTRR, ACOX2, CPT1A, DSEL, ATP8A1, GRXCR1, SIAE, SLC25A38, SLC26A1, ATP2B2, ENOX2, SLC33A2, SLC35F2, GABRA2, SLC6A6, GABRG2, ACY1, UQCRB, IP6K2, GSR, CYP11B1, SLN, CHDH, B4GALNT3, ABCG4, LPL, APEH, HTR3B, PLCL2, AASDHPPT, SLC6A8, KCTD8, KCNMB1, GABRB2, CYP3A7, GRIA4, SLC35E2B, SLC25A20, SQLE, GMPPB, HACL1, EDEM1, FDX1, IMPA1, B3GNT5, NDUFS8, PTS, CES1
Column: thnov12p6160s2.xlsx-Table_S8-Table_S8_Distinct_genes_in_CNA-based_clusters
Caption: Supplementary tables  Click here for additional data file

Genes (1202): AK3, TXNRD3, CHST12, PHOSPHO2, SPHK2, PGLS, NDUFS5, CYP8B1, SLC4A5, HADHB, DPM3, PIKFYVE, LIPE, PIGL, SLC35D2, CMAS, SUCLA2, ORAI2, AK2, CLCN5, ABHD3, IPPK, NDUFB8, PDE7A, HS2ST1, NMRK1, GALE, MAT2B, ALDH16A1, ACOX3, FOLR1, AGPAT3, MTAP, MAGT1, MFSD2A, SGPP1, PIGZ, ATP6V1E1, ATP5F1A, GBA1, ACAD9, COQ5, MMAB, ALG5, MVD, UCP1, UCP3, SLC25A30, PANK4, SLC37A3, HSD17B8, ETFDH, CATSPER3, ALG10, DMAC2L, SLC39A1, DHRS7B, KCTD20, NAALAD2, SLC19A2, AKR7L, SFXN4, SLC25A38, GNMT, CHKA, NDUFAF2, SLC35E4, MINPP1, SLC35F3, ABCC3, SLC2A13, COX7A2L, LPCAT3, PLD6, GLRX2, MSRB1, SLC27A5, EDEM3, SLC12A7, SYNJ1, ENTPD5, PI4KA, AGL, SUCLG1, ALG14, COQ2, PNPLA3, CHRNA5, ACSL3, PIK3CA, AGPAT2, EBP, NAT9, GDE1, CDS2, PISD, CAD, COXFA4, PMM1, NDUFB4, KCTD3, SLC22A5, MTR, GLB1L3, GPD2, SLC35B3, GCSH, MICAL3, GGT7, UCK2, ACLY, PGAM5, EXT1, TCIRG1, NT5E, LDHA, PRDX4, SLC25A39, CNDP2, COX4I1, NSDHL, GMPPA, NDUFB3, CMBL, HSD17B12, HADH, ATP5MC3, SLC67A2, ACOT9, GLB1L, GALNT11, ITPKB, PTGES2, B4GALT6, SLC25A32, TGDS, SRM, MAN2C1, BCAT2, GABRA3, IDH3B, CHST10, SLC7A10, ACMSD, HSD17B4, IPMK, PRPS2, SLC39A4, AADAT, STS, PGM2, CRYZL1, NDUFA9, MMACHC, DERA, SLC12A4, PON1, MOCS2, TXNRD1, GAPDHS, SLC35C1, IDNK, NME6, SLC13A3, ABHD4, MGAT4C, UCK1, SLC25A11, PFAS, NADSYN1, PLA2G15, PNPLA4, BLVRA, NUDT17, ADPGK, NDUFS1, NUDT5, ABCB8, ATP1A1, GNE, SLC2A1, GLCE, FH, MANBAL, FAH, CYP4V2, FAHD2B, PDE6D, PANK1, MGAT2, CBS, GLB1L2, OXCT1, ECHDC1, THEM4, SLC27A4, PRDX6, B4GALT5, SLC25A37, ME2, DHRS12, NAGA, KCNV2, PIK3R4, PIGK, TK2, OGFOD1, SLC5A9, NAGLU, ATP5F1C, DLST, RRM2B, SMPD2, PI4KB, SLC4A2, PLPP1, CANT1, PTER, ACADS, PGAM1, SLC39A10, ADH5, ACSS1, IDH3G, KCNJ15, CHRNA10, MAT2A, A4GNT, HS6ST2, TKFC, COX19, INPPL1, ASAH2B, ATP6V1B1, DIO1, FOXRED1, SLC39A3, GPD1, ECHS1, CYBRD1, PIK3C2A, PIGG, MECR, NDUFAB1, MBOAT1, GPX1, DHRS4, SLC47A1, NDUFB2, NDUFC1, GMPR2, HYAL2, NDOR1, GYS1, SLC25A20, AFMID, PIGF, UROD, RYR1, INPP4A, PHGDH, SATL1, LIPT1, PTS, SLC22A4, CLCC1, ELOVL7, NDUFV2, KCTD2, IMPDH1, MAN2B1, SHMT2, DBT, ATP6V0B, PLPP2, FXN, FMO5, PLPP5, NDUFA5, ATP13A1, NPC1, AMD1, NDUFS7, SLC23A2, ADAD2, SLC9A5, IDS, AMDHD2, SLC9A1, ACOT11, MPI, NUDT7, MMUT, ACSF3, NDUFS2, SLC25A2, SLC36A4, FAHD2A, POMGNT1, LYG1, CNGA1, BCAT1, SPR, NAA35, SLC7A1, SLC37A1, LYPLAL1, CYB5A, PON2, TYMS, ENTPD4, TXNRD2, GFUS, SLC35D1, IMPA2, CYP4F12, CES1, B4GALT7, NME7, SLC2A10, GMDS, CDADC1, ALG8, GBE1, GART, ABCC6, CS, APRT, FDX2, NDUFA11, FUT5, NIPA1, FLAD1, ME1, DGKE, ACOT7, NANP, MMADHC, SRXN1, CYP51A1, PYROXD1, HYI, PLA2G4A, MTARC1, ORAI3, CYB5R3, PCCA, PIGU, AK7, PIGS, MDH1, ECHDC3, GOT2, ETFA, SLC30A7, DHRS11, NDUFA12, LPIN3, MAN2B2, DHTKD1, PRPS1, ST6GALNAC1, PTDSS1, EDEM2, SLC15A4, PIGM, FN3K, KCNMB3, NPC2, ACSM3, NDUFAF1, NAALADL2, ACAT2, NAT10, CLCN7, CPT2, DCXR, AMACR, ECHDC2, ST3GAL4, SLC25A5, DDOST, SLC18A2, ACOT8, AKR7A2, AGPAT5, LPGAT1, SRD5A3, NME3, NEU3, MBOAT7, KCTD1, POMT2, ATP6AP1, NAA50, COX11, SLC12A9, DDHD1, GK5, ABCG2, SLC41A1, ZACN, CAT, SDHC, ACSM1, ADI1, ARG2, SLC44A1, LIAS, IDI2, ALAD, SLC39A9, GLB1, POFUT1, NAALADL1, NAT14, SLC25A22, ST6GALNAC4, UQCRQ, PGM1, DCTD, SLC25A17, PIGX, TKTL2, ATP8B1, COQ9, GANAB, SQOR, GSS, ACBD6, PPOX, LPCAT1, ACOT13, SLC20A1, NDUFB9, SOD1, PTDSS2, ARSD, IDH1, SLC25A51, GSTZ1, SLC7A6, ABHD8, SRD5A1, TPCN2, GALK2, PCYT1A, ABHD11, PIGY, LYPLA1, LPCAT4, MOGS, NAGPA, AUH, GALNT4, PDSS2, NUDT16L1, DHODH, B3GNT5, PGM3, PLCH1, ATP11B, UXS1, IMPA1, HCN3, NMNAT1, SLC17A5, SFXN1, CLIC1, TPI1, SRR, STARD10, SLC38A12, OXSM, SLC31A1, SDHB, PYGL, FN3KRP, KDSR, IDH3A, PSAT1, BTD, SLC35A4, NDUFS4, FDPS, MOCS1, KCTD7, NMRAL1, ACBD3, NDUFB10, HEXA, PNPO, RPE, PRPSAP1, ST6GALNAC2, SLC45A3, PNMT, HS3ST1, PDXK, DPAGT1, COX18, B4GALT2, ATP6V1A, PPA2, SLC44A2, GYG1, POFUT3, GYG2, SLC49A4, GUSB, GPAT4, KDM1A, SCP2, HSD17B7, EDEM1, SDHAF3, ATP6V1C1, MMAA, FIG4, ATP7B, ALG12, GSTCD, GAPDH, TRPV1, AASDH, APEH, ISCA1, COQ8A, PLD1, ALAS1, SGPL1, EXTL3, LBR, UQCRFS1, SLC30A9, CERS5, KCNQ4, GABRD, PIGP, NDUFS3, SLC4A7, NDUFB5, GNS, SLC25A25, B4GALT3, HADHA, ENPP6, PIGH, DUOX1, NDUFA8, SIAE, GLA, TECR, ABCC10, SDHD, LDHB, ABCE1, NIT1, COQ6, MAN2A1, KCTD9, GNPNAT1, PDHA1, CHPF, PNPLA2, CA5B, CERS2, TMLHE, ATP6V1D, CYP2R1, G6PD, ENGASE, ATP1B3, SLC30A5, GRIN3A, CYP20A1, ATP6AP2, PECR, ADO, SAT1, CRLS1, SDHA, SLC25A3, ACBD5, NCEH1, NADK, ATP5F1D, NUDT15, SMS, COASY, IAH1, DGKD, MGAT1, MGAT5, SLC17A9, POFUT2, HACL1, ABHD14B, KCTD12, PKLR, UQCRB, ALG2, DHRS7, SLC10A3, SLC25A44, B4GALT1, ATP5MG, NUDT1, ABHD13, SLC35B1, GPI, SLC12A5, KDM1B, SLC41A3, MFSD11, MANEA, MVK, DPYD, ST8SIA2, RDH11, PIGC, ALG3, MFSD8, DECR1, UQCR11, NUDT9, NUDT21, ORAI1, MGST3, DHRS4L2, AMY2B, SLC25A35, ACADVL, ST8SIA5, SLC5A5, ABHD10, GLOD4, CTPS2, ADSS1, PIGO, DGUOK, CHPT1, NDUFS8, MTHFD2L, ATP5F1E, PPAT, PGM2L1, ATP13A3, SLC25A36, ALDH2, MAN1B1, EXT2, SLC10A7, KCTD18, RRM1, ABCC5, KHK, PTGR1, SLC25A13, ATP9A, SLC2A6, ATP5ME, DHCR7, UEVLD, NUDT14, MSRB2, SLC15A2, DLAT, PI4K2B, SLC9C1, LIPM, FECH, ENOX2, HMOX2, PNP, COX6A1, GALK1, MDH2, ACAD10, POR, PIP4K2A, HIBCH, PFKL, UGGT1, GNPTAB, ASNSD1, SLC25A14, BDH1, AQP11, AKR1B1, UCKL1, DPYSL2, MCAT, RDH13, CYP24A1, INPP5E, NUDT19, GPX4, GNPDA2, AGA, COX15, SLC20A2, UROS, ACADM, MTHFD1, ACSL4, CACNA1A, MCOLN1, ELOVL2, CBR4, MTHFS, FOXRED2, NDUFB11, LNPEP, FUCA2, FDX1, ITPK1, FLVCR1, ITPKC, PLCB3, MLYCD, ST6GALNAC6, NDUFV3, ABCF1, PLCG1, SLC31A2, CYC1, BPNT1, HSD17B11, CLCN2, CTNS, ARSK, UGGT2, ABCF2, RDH5, KCND1, PPCDC, COX10, IDH2, CYB5D2, SLC35B4, DLD, PDE8A, PTEN, ABHD5, PGAP1, PCTP, SLC26A1, DPM2, ITPA, ST3GAL2, B3GALNT2, FDFT1, COMT, SLC35A5, GRHPR, LCT, SLC75A1, SGMS1, GLUD2, PTGR3, AGPAT1, MOCOS, NMNAT3, SLC30A6, SLC25A40, SLC25A19, SLC1A2, GPD1L, GDPD5, SLC39A6, NUDT22, MANEAL, PGS1, CRYL1, COX6B1, MIP, SLC5A6, ELOVL5, SLC4A8, KYAT1, PDE12, DOLPP1, SLC3A2, SLC27A3, SLC25A24, NDUFB7, NAA60, ASL, OXCT2, SLC19A1, VDAC3, COX8A, GSR, RFK, FAHD1, ACAD8, SPTLC1, PIGW, HEXB, HACL2, SLC9A6, ABCB6, MTHFD2, KCNA1, GLUD1, DPM1, PFKP, NUDT12, UQCRC2, KCNK1, SPTLC2, SUOX, VKORC1, GANC, GALNT14, SMPD1, COX7C, SGMS2, KCNE2, PDHB, ENOSF1, THTPA, PIGQ, PCCB, ANKH, PIK3C3, PIGB, CYB5B, PEMT, SLC29A1, ESD, ABCB7, ADCY3, PIK3CB, ACAA1, CLCN6, HCCS, FCSK, PKD2, LCTL, BPHL, GCDH, ATP6V1G1, CLCN3, NUDT8, ATP6V0C, ATP5F1B, KCNK6, POFUT4, XYLT2, STARD3, EBPL, NT5C2, PNPLA6, SLC27A1, KCTD5, CPT1A, ECI1, L2HGDH, SLC35H1, GAL3ST4, CYB5R4, ATP6V1F, GLYCTK, ARSJ, KCNH3, NUDT18, GAA, ETNK1, COX6C, KCNS3, PLCB1, PAOX, BCKDHA, SLC39A11, SLC25A4, ALDH7A1, AK1, HMGCS1, PIGA, SLC7A8, KCTD21, ADSL, AGK, IP6K2, DECR2, ENO1, PAM, POMT1, SLC35F5, PDHX, CLIC4, GGPS1, ATP6V0D1, SLC38A7, CHST3, QDPR, NAA30, PYCR2, GSTP1, MCEE, CYCS, CERS6, BDH2, PIGT, AMPD2, NUDT6, TAP2, PANK2, DGAT1, ABCB10, P2RX5, HLCS, KCNK2, SLC25A12, SEPHS1, SLC35E3, PI4K2A, MOCS3, COX17, COX5A, NT5C, SMPD4, CHSY1, ATP5PB, SLC25A21, PLPP6, CYB561, GLRX3, TTYH1, VDAC2, ATP6V1C2, NDST2, LARGE1, DGKQ, FAAH2, ALDH5A1, HPRT1, ATP6V0A2, LYPLA2, GALNT3, MAN2A2, NANS, HSDL2, IDI1, SAT2, KLB, PYCR3, NQO2, NDUFA10, COMTD1, ABCD4, CYB5D1, NDUFB6, TPMT, ABCC4, SLC2A8, MGAT4B, ATP6V1E2, PLA2G12A, GMPS, SLC25A1, GMPPB, GLRX5, ADK, COX7B, DGKZ, CA14, TK1, DGKG, PRDX5, ATP6V0E1, ABHD12, ATP2A1, ABHD1, NDUFV1, SLC22A15, SLC1A5, NT5DC1, MTHFR, NIT2, DMAC2, CTBS, DGKH, PGK1, SHMT1, GNPTG, OXA1L, ENTPD6, ATP6V1H, GALNT1, DAGLB, KCNG2, ACACA, KCNMB2, NAPEPLD, CEPT1, PIP5K1C, NDST1, PTGES3, MCCC1, ACO2, HS6ST1, PAPSS1, PPIP5K2, VKORC1L1, PPA1, OGDH, ALG6, B3GLCT, DHDDS, PGAM2, GSTK1, ATP11A, CDS1, DHFR2, MMEL1, SLC25A10, GET3, AHCYL1, PLCXD2, RPIA, CERK, CNP, ECI2, SCD5, B3GALNT1, SLC25A46, HSDL1, P2RX4, NUDT2, INPP5K, IMPDH2, CROT, SLC5A2, IP6K1, PIK3R2, ACAT1, GFPT1, PRPSAP2, SLC9A9, ATP5PF, B4GALT4, CYP7B1, STARD7, DAD1, FPGS, GPHN, SLC35E1, SLC25A15, INPP5B, PNPLA8, COQ4, AGPS, B3GAT3, GALNS, DOLK, EHHADH, NPL, INPP5F, ABCD3, SLC4A1AP, COX7A2, NEU1, HSD17B13, CPOX, HGSNAT, AHCY, MTHFSD, MFSD1, SDR39U1, SLC25A42, GBA2, AASDHPPT, NT5C1A, COQ3, OGFOD2, ASAH1, MAN1A2, PFKM, AKR1E2, ATIC, FAAH, SPNS1, PMVK, ATP2C1, PSPH, LSS, AMY1C, SEPHS2, GNPAT, ALDH18A1, B3GALT6, HMGCR, SLC33A1, ABCC11, SQLE, PCYT2, B3GNT9, NAA20, FAR1, PDE10A, PMM2, ABCF3, PYGB, MCCC2, STARD4, ALDH3A2, EPHX1, THNSL1, ALG1, KCTD15, PRDX2, SLC9A8, HMGCL, COX5B, DDHD2, NFS1, ACOX1, UAP1, GRIA2, GLO1, ADCY10, ATP6V1B2, ISCA2, COQ7, DTYMK, ATP10D, PIK3C2B, SLC39A5, GALNTL6, LPCAT2, PIP5K1A, SUCLG2, NNT, SFXN5, SLC35A2, ACSL5, MTRR, GALNT6, NAA40, SLC35B2, SLC39A7, PIP4K2C, C1GALT1, SMOX, SLC7A9, BPNT2, CHPF2, NUDT16, PAICS, SLC44A5, PDSS1, CHID1, ETNK2, PIGN, SLC37A4, D2HGDH, SLC11A2, ACO1, INPP5A, CACNB3, UGCG, ASNS, SLC18B1, AACS, SLC12A8, SLC35F2, PYCR1, GRIN2C, GALT, SLC35A1, ATP9B, HYAL3, ALG9, VDAC1, PPCS, THNSL2, QTMAN, SLC25A43, NDUFS6, HIBADH, ATP13A2, ENOPH1, FDXR, ATP6V0E2, HMBS, TTYH3, DCK, ATP7A, LCAT, SLC9D1, CMPK1, UAP1L1, ADSS2, ATP5PD, ACY1, RETSAT, CTPS1, UMPS, HSD3B2
Column: thnov12p6160s2.xlsx-Table_S11-Table_S11_The_pathological_associations_of_the_CNA_gain-affected_metabolic_genes_in_our_integrated_ESCC_cohort; thnov12p6160s2.xlsx-Table_S11-Unnamed_9; thnov12p6160s2.xlsx-Table_S11-Unnamed_18; thnov12p6160s2.xlsx-Table_S12-Table_S12_The_pathological_associations_of_the_CNA_loss-affected_metabolic_genes_in_our_integrated_ESCC_cohort; thnov12p6160s2.xlsx-Table_S12-Unnamed_9; and 1 more
Caption: Supplementary tables  Click here for additional data file

Paper: PMC9475459 (part 2 of 2)
